Gene lists read by software from the paper's tables and supplementary files (Rummagene). Names were converted to human gene symbols, whatever the organism studied; row order is not kept.

Genes (313): AAMDC, ABHD11, ACTA2, ACTC1, ADAM23, ADAMTS7, ADAMTSL1, ADIRF, AGRN, AHCY, AKAP13, AKR1B1, ALCAM, AMOTL2, ANKRD50, AP2A2, APOD, ARHGAP29, ARSI, ARVCF, ASIP, ATIC, ATOH8, ATXN7L3B, BBX, BCAR1, BCAR3, BCAS4, BCHE, BCLAF1, BIN1, BIRC2, BRD3, C1QL1, CADM1, CADM3, CALM3, CALR, CAP2, CAPN6, CARS2, CASP8AP2, CBR3, CBX5, CCDC50, CD276, CDC7, CDH13, CDH19, CDH6, CDKN1C, CELF2, CENPK, CEP170, CFAP20, CFL2, CHD7, CLDND1, CLSPN, CMAS, CMBL, CMTM5, CMTM7, CNMD, CNTLN, COL2A1, COL4A1, COL4A2, COL5A3, CRYL1, CST3, CTNNAL1, CUEDC2, CXXC5, DAAM1, DBN1, DDX17, DES, DGCR8, DLC1, DLK1, DNAJC1, DNM3, DNMT1, DNPH1, DOCK1, DPYSL3, DST, DUSP26, DUSP6, EFEMP2, EGFL8, EMC7, EPB41L2, EPB41L3, ETS1, FAM20C, FERMT2, FEZ1, FGFRL1, FHDC1, FILIP1L, FITM1, FOXO1, FST, FUCA1, GABARAPL2, GALNT7, GAS7, GATM, GBP5, GFRA2, GKAP1, GLB1, GNG2, GPM6B, GRIK2, GRINA, GSTA4, GYPC, H2AZ1, HSP90B1, HSPD1, HTATSF1, IGF2, IGFBP2, IGFBP5, IGFBP7, INKA1, INSC, IPO5, ITGA1, ITGA4, ITGA6, ITGA7, ITGB1, ITIH5, JAM3, JOSD2, JPH1, JSRP1, KHDRBS3, L1CAM, LAMB1, LAMC1, LGALS1, LIMA1, LMF2, LMNA, LMNB1, MAGED2, MAN1C1, MANF, MAP1A, MAP1LC3A, MAPK8IP1, MARCKS, MCM3, MCM5, MCM7, MEGF10, MICALL2, MID1, MINDY2, MMP2, MPZ, MRPL58, MRPS23, MSN, MT-ND2, MT-ND3, MTHFD1, NASP, NCAM1, NDST3, NDUFA12, NDUFS4, NENF, NES, NGF, NICOL1, NKD2, NPNT, NR2F2, NR4A2, NRK, NSMCE2, NTF3, OCIAD2, OLFML2A, OLFML2B, PACSIN3, PAPSS1, PARP1, PARP8, PCBD2, PCDH7, PCSK1N, PCYOX1L, PDGFA, PDLIM4, PELO, PHACTR1, PHLDB2, PIGK, PKIA, PKM, PLEKHO1, PLOD3, PLP1, PLS3, PMP22, PNISR, POGLUT2, POLD1, PPIB, PPT2, PRKRA, PRMT1, PROS1, PRXL2B, PSEN2, PTGR1, PTN, PTOV1, PTPMT1, PTPRZ1, PUF60, PWWP3A, PXDC1, QKI, RANBP1, RASSF8, RCN2, RDX, RETREG1, RFC3, RFXANK, RGMB, RLBP1, RNASEH2B, RNF187, RRM1, RXRG, S100A13, SDF4, SECISBP2L, SELENOM, SEMA3C, SEMA4C, SEPTIN4, SEPTIN7, SERPINH1, SGCE, SHROOM2, SIPA1L1, SIRT2, SIVA1, SLBP, SLC29A1, SLC35B2, SLC35F1, SLC44A2, SLIT2, SLITRK6, SMARCD1, SMARCD3, SMC2, SMC3, SMC4, SMC6, SNCA, SOX10, SOX4, SOX5, SPARC, SPATS2L, SPTBN1, STARD13, TACC1, TBX2, TCF3, TCN2, TENM3, TF, TFAP2B, TFDP1, TGFBR3, TLN2, TMED4, TMEM47, TNS2, TPM2, TRIP13, TSPAN15, TSPAN6, TUBA1B, TUBB, TUBB2B, TUBGCP2, TXNDC12, U2AF1, UBL3, UCHL1, UHRF1, UTRN, VCAN, VEZF1, YWHAH, ZEB2, ZNF106, ZNF24, ZNF536
Column: mmc1.xlsx-Sheet_16-Sheet_16_Cluster_15-specifc_DEGs
Caption: Supplementary Table S1All cluster-specific DEGs

Genes (2264): AAMDC, ABCA1, ABCA5, ABCF1, ABCG2, ABHD14A, ABI1, ABTB3, ACAN, ACAP2, ACIN1, ACO1, ACSF2, ACSL1, ACSS3, ACTA2, ACTB, ACTC1, ACTG1, ACTG2, ACTN2, ACTN4, ACTR2, ACVR1B, ACVR2A, ADAM10, ADAM17, ADAM22, ADAM33, ADAMTS1, ADAMTS12, ADAMTS15, ADAMTS18, ADAMTS4, ADAMTS9, ADAMTSL3, ADCY6, ADD3, ADGRA3, ADGRE5, ADGRG1, ADGRL2, ADK, ADM, ADRM1, AEBP1, AFAP1, AFAP1L2, AFDN, AFF1, AFF4, AFTPH, AGAP1, AGFG1, AHCTF1, AHNAK, AHSG, AIDA, AIG1, AJAP1, AJUBA, AK8, AKAP12, AKAP8L, AKAP9, AKIRIN1, AKIRIN2, AKR1B1, AKT3, ALAS2, ALCAM, ALDH1A3, ALDH4A1, ALDH6A1, ALMS1, ALPL, ALX4, AMOTL1, ANGPTL1, ANK2, ANKLE2, ANKRD40, ANKRD50, ANKRD66, ANLN, ANP32E, ANPEP, ANTXR1, ANXA1, ANXA13, ANXA3, ANXA5, AOPEP, AP1AR, AP2S1, AP3D1, AP5B1, APC, APCDD1, APCDD1L, API5, APIP, APOD, APOE, APOOL, APP, APPL2, AQP4, AQR, ARAP2, ARB2A, AREG, ARFGAP3, ARFGEF1, ARFIP1, ARGLU1, ARHGAP18, ARHGAP29, ARHGAP35, ARHGAP42, ARHGAP5, ARHGAP6, ARHGDIB, ARHGEF12, ARHGEF19, ARHGEF25, ARHGEF28, ARHGEF40, ARID5B, ARL4A, ARPC1B, ARPC5, ARRDC3, ASAH1, ASB9, ASCC3, ASH1L, ASIP, ASPH, ASPM, ASPN, ASS1, ASTN2, ATAD2, ATAD2B, ATF2, ATF3, ATF4, ATF7IP, ATG14, ATG5, ATL2, ATL3, ATM, ATN1, ATOH8, ATOSA, ATP11B, ATP1A1, ATP1B1, ATP2A2, ATP2B1, ATP5F1B, ATP5F1C, ATP5MC3, ATP5PB, ATP6V0A1, ATP6V1C2, ATP6V1G1, ATP7A, ATP8B1, ATRN, ATRX, ATXN7L3, ATXN7L3B, AUH, AURKA, AURKB, AZIN1, B4GALT1, BAALC, BACH1, BAG3, BAIAP2, BAIAP2L1, BAMBI, BARX2, BASP1, BAZ1A, BAZ1B, BCAM, BCAP29, BCAR3, BCAT2, BCL11A, BCL11B, BCL2L12, BCL3, BCL6, BCL7C, BCLAF1, BCLAF3, BCO2, BCS1L, BDP1, BEND5, BET1, BEX5, BGN, BHLHE40, BHLHE41, BICD2, BIN1, BIRC6, BLTP1, BLTP3B, BMP2K, BMP3, BMP4, BMP7, BMPR1A, BMPR1B, BMPR2, BNC1, BNC2, BPHL, BPTF, BRAP, BRCA1, BRCA2, BRD8, BRSK2, BTAF1, BTBD7, BTG1, BUB1, BUB1B, BUD23, BZW1, C1GALT1, C1QTNF2, C1QTNF5, C1QTNF7, C1R, C1S, C21orf91, CA11, CA2, CAAP1, CACNA2D1, CAD, CADM1, CADM3, CALB2, CALD1, CALM2, CALML4, CALML5, CALR, CALU, CAMK1, CAMK2B, CAMK2N1, CAMSAP1, CAND1, CANX, CAP2, CAPN1, CAPN6, CAPRIN1, CAPZA2, CARD11, CARS2, CASP14, CAST, CAV1, CAVIN1, CBLN4, CBX4, CCDC117, CCDC171, CCDC18, CCDC47, CCDC50, CCDC6, CCDC69, CCDC80, CCDC88A, CCK, CCL20, CCN1, CCN2, CCN3, CCNB2, CCND1, CCNG2, CCNI, CCNL1, CCNL2, CCPG1, CCS, CCSER2, CD109, CD164L2, CD2AP, CD44, CD82, CDC37, CDC42BPA, CDC42EP3, CDC42EP5, CDC50A, CDC73, CDCA2, CDCA3, CDCA7L, CDCA8, CDCP1, CDH1, CDH13, CDH2, CDH6, CDH7, CDK1, CDK12, CDK19, CDK5RAP2, CDKN1A, CDKN1B, CDKN1C, CDKN2AIP, CEBPD, CEBPG, CEBPZ, CELF2, CELSR2, CENPB, CENPE, CENPF, CENPK, CENPN, CENPU, CENPW, CEP290, CEP295, CEP350, CEP70, CEP72, CERS3, CERT1, CFAP54, CFAP69, CFD, CFTR, CGNL1, CHCHD1, CHCHD10, CHD1, CHD3, CHD4, CHD5, CHD7, CHD8, CHD9, CHGA, CHI3L1, CHL1, CHML, CHMP5, CHN1, CHST2, CHST8, CIB1, CIDEA, CILK1, CILP, CILP2, CITED1, CIZ1, CKAP2, CKAP2L, CKAP5, CKB, CLCA2, CLCN3, CLDN1, CLDN10, CLDN4, CLDND1, CLEC3B, CLINT1, CLIP1, CLK1, CLK4, CLMN, CLMP, CLSPN, CLSTN1, CLTC, CMBL, CMTM8, CMYA5, CNFN, CNKSR2, CNKSR3, CNMD, CNN1, CNN3, CNOT10, CNRIP1, CNTN1, COBLL1, COCH, COL11A1, COL12A1, COL13A1, COL14A1, COL15A1, COL16A1, COL17A1, COL1A1, COL1A2, COL24A1, COL25A1, COL28A1, COL4A1, COL4A2, COL5A3, COL6A2, COL6A3, COL8A1, COLEC12, COLGALT1, COPB2, COPE, COPG1, COPS2, COPS6, CORO1A, COTL1, COX5B, COX6B2, COX7A1, CP, CPEB4, CPED1, CPNE2, CPNE3, CPO, CPSF6, CPXM1, CPXM2, CRABP1, CRABP2, CREBRF, CRELD2, CRISPLD2, CROT, CRYAB, CRYBG1, CRYBG3, CRYM, CSAD, CSE1L, CSGALNACT1, CSNK1G3, CSNK2A2, CSNK2B, CSRP2, CST3, CST6, CSTA, CTDSPL2, CTHRC1, CTNNA1, CTNNAL1, CTNNB1, CTNND1, CTSC, CTSF, CTSK, CTSV, CTTNBP2, CUEDC2, CUL3, CUL4B, CUL5, CUX1, CWF19L2, CXCL10, CXCL14, CXCR4, CXXC5, CYB5A, CYFIP1, CYLD, CYP1B1, CYP26B1, CYP39A1, CYP4V2, CYP51A1, CYTH1, CYTL1, DAAM1, DAB1, DAB2, DACH1, DAPL1, DARS1, DBF4, DBN1, DBP, DCLK3, DCN, DCP2, DCTN2, DCUN1D1, DDAH1, DDIT3, DDR1, DDX1, DDX17, DDX31, DDX46, DDX5, DECR1, DEK, DEPDC1, DEPDC1B, DEPP1, DERL3, DES, DEUP1, DGKZ, DHRS3, DHX15, DHX36, DHX40, DHX57, DHX9, DIAPH3, DIPK1C, DIPK2A, DKK1, DKK3, DLC1, DLD, DLGAP5, DLK1, DLK2, DLL1, DLX2, DLX4, DLX5, DMXL1, DNAJB4, DNAJB5, DNAJC15, DNAJC21, DNAJC3, DNLZ, DNM3, DNPEP, DNPH1, DNTTIP2, DOCK1, DOCK7, DOCK8, DOCK9, DOK5, DPEP1, DPP7, DPP8, DPYSL3, DRAP1, DSC1, DSC3, DSEL, DSG1, DSG2, DSG3, DSP, DST, DTWD1, DUSP1, DUSP26, DUSP4, DUSP6, DYNC1LI1, DYNC1LI2, DYNC2H1, DYNC2LI1, E2F2, E2F5, ECE1, ECHDC1, ECM2, ECRG4, ECT2, EDIL3, EDN2, EDN3, EDNRA, EDNRB, EEA1, EEF1B2, EEF1D, EFHD1, EFNB1, EFNB2, EFR3A, EFTUD2, EGFLAM, EGFR, EGLN2, EGR1, EGR3, EHF, EIF1, EIF1AX, EIF2AK3, EIF2S3B, EIF3B, EIF3H, EIF3K, EIF4A1, EIF4A2, EIF4G3, EIF4H, EIF5, ELAVL4, ELF1, ELF2, ELL2, ELMO3, ELOVL6, ELOVL7, EMG1, EMP1, EMP2, EMP3, EMX2, ENDOD1, ENPEP, ENPP5, ENTPD3, ENY2, EPAS1, EPB41, EPB41L1, EPB41L3, EPC1, EPC2, EPCAM, EPHA4, EPHA7, EPHB6, EPM2AIP1, EPN2, EPS15, EPS8, EPS8L2, EPSTI1, ERBIN, ERCC6, ESCO1, ESCO2, ESF1, ESRP1, ETF1, ETNK1, ETS2, ETV6, EVA1B, EVI2B, EVI5, EVPL, EXOC5, EXOC6, EXPH5, EXT1, EYA2, EZH1, EZR, F11R, F13A1, F2R, F2RL2, F3, FA2H, FABP9, FADS1, FAM13C, FAM3C, FAM76B, FAM81A, FAM91A1, FAR1, FASN, FAT1, FAT4, FBL, FBLN1, FBLN7, FBN2, FBXL17, FBXL5, FBXO11, FBXO30, FBXO32, FCHO2, FER, FERMT1, FERMT2, FEZ2, FGD6, FGF10, FGF7, FGF9, FGFR1, FGFR2, FGFR3, FGGY, FGL2, FH, FHL3, FILIP1, FILIP1L, FKBP11, FKBP3, FKBP7, FLNA, FMNL3, FMO2, FMR1, FN1, FNBP1, FNBP1L, FNBP4, FNDC1, FNDC3A, FNDC3B, FNDC5, FOS, FOSB, FOSL2, FOXO1, FREM1, FRYL, FRZB, FST, FSTL1, FUT8, FXR1, FXYD6, FZD10, FZD3, FZD6, FZD7, G2E3, GAB1, GABRE, GADD45B, GADD45G, GAL, GALK1, GAP43, GATA3, GATAD2A, GATM, GBE1, GBP5, GCC2, GDE1, GDF10, GEM, GET3, GFPT1, GFRA1, GFRA2, GGT5, GHITM, GHR, GJA1, GKAP1, GLB1, GLG1, GLI1, GLOD4, GLT8D2, GLTP, GNAI3, GNAO1, GNB2, GNG11, GNMT, GNPTAB, GNS, GOLGA4, GOLIM4, GOLM2, GPATCH2L, GPBP1, GPC3, GPC4, GPCPD1, GPM6A, GPM6B, GPNMB, GPR37, GPR83, GPR87, GPRC5D, GPSM2, GPX1, GRIA1, GSN, GSPT1, GSR, GSTA4, GSTM3, GTF2I, GTF3C3, H1-0, H1-1, H1-2, H1-3, H1-4, H1-5, H2AC20, H2AC6, H2AJ, H2AZ1, H2AZ2, HADHA, HAGHL, HAND2, HAPLN1, HAPLN3, HBEGF, HBP1, HCCS, HCFC2, HDGF, HDGFL3, HDLBP, HEBP2, HECTD1, HELLS, HERPUD1, HES1, HEY1, HEY2, HHIP, HIF1A, HIPK1, HIPK3, HIVEP1, HIVEP2, HJURP, HK1, HLA-DRB3, HLTF, HMBOX1, HMGCR, HMGCS1, HMMR, HMOX1, HNMT, HNRNPA2B1, HNRNPAB, HNRNPD, HNRNPH1, HNRNPK, HNRNPM, HNRNPR, HNRNPU, HOOK1, HOOK3, HOXA1, HOXA7, HOXC13, HP1BP3, HPF1, HS3ST3B1, HS3ST6, HSD17B12, HSD17B2, HSF2, HSP90AB1, HSP90B1, HSPA13, HSPA4L, HSPA5, HSPA6, HSPA8, HSPB1, HSPB8, HSPH1, HTATIP2, HTRA1, HUWE1, IARS1, ICA1, ICE2, ID1, ID3, ID4, IDH3G, IER2, IER3, IER5L, IFI6, IFNGR1, IFRD1, IFT38, IFT54, IFT81, IGF1, IGF2, IGF2R, IGFBP2, IGFBP3, IGFBP4, IGFBP5, IGFBP6, IGFBP7, IGSF10, IGSF21, IGSF8, IL17B, IL18, IL20RA, IL20RB, IL6ST, IMMT, IMPDH2, ING2, INHBA, INHBB, INKA1, INKA2, IPO7, IQGAP1, IQGAP2, IREB2, IRF2BP2, IRX1, IRX3, IRX4, IRX5, ISM1, ISYNA1, ITCH, ITGA1, ITGA2, ITGA6, ITGA7, ITGA8, ITGA9, ITGB1, ITGB5, ITGBL1, ITIH5, ITM2B, ITPKB, ITPKC, ITPR2, ITPRID2, IVNS1ABP, JAG1, JAG2, JAK2, JAM3, JDP2, JMJD1C, JMY, JPH1, JUN, JUNB, KANSL1L, KANSL2, KAT6A, KAT6B, KAT7, KAZN, KBTBD2, KCNK7, KCTD20, KDM1A, KDM4B, KDM5B, KDM5C, KDM7A, KHDRBS1, KIDINS220, KIF11, KIF13B, KIF15, KIF18A, KIF1B, KIF20B, KIF21A, KIF22, KIF23, KIF26B, KIF27, KIF2A, KIF4A, KIF5B, KIFAP3, KITLG, KLC3, KLF10, KLF13, KLF2, KLF3, KLF4, KLF5, KLF6, KLHDC8A, KLHL9, KLK10, KLK12, KLK5, KLK7, KMT2C, KMT5A, KMT5B, KNL1, KPNA4, KPNB1, KRCC1, KRT1, KRT10, KRT14, KRT15, KRT17, KRT19, KRT25, KRT27, KRT28, KRT35, KRT4, KRT5, KRT7, KRT71, KRT77, KRT8, KRT80, KRT84, KRT85, KRTCAP3, KRTDAP, KTN1, LACTB2, LAMA2, LAMA3, LAMA4, LAMB1, LAMB2, LAMB3, LAMC1, LARGE2, LARP4, LATS1, LBR, LCOR, LDHA, LEPR, LGALS1, LGALS3, LGR4, LGR5, LHX2, LIFR, LIG3, LIG4, LIMA1, LIN7C, LIN9, LIX1, LIX1L, LLGL2, LMCD1, LMNA, LMO1, LMO2, LMO7, LMX1B, LNPEP, LONP2, LOX, LPAR3, LPAR6, LRBA, LRCH3, LRIG2, LRIG3, LRP3, LRPAP1, LRRC1, LRRC4C, LRRFIP2, LRRK2, LRRTM2, LSAMP, LSM14A, LSM7, LSR, LTBP1, LTN1, LUC7L3, LUM, LURAP1L, LVRN, LY86, LYNX1, LYPD1, LYPD2, LYPD6B, LYSMD3, LYST, LZIC, MAB21L4, MACF1, MACROD1, MACROH2A1, MAGED2, MAGEL2, MAGI1, MAGT1, MALT1, MAN2A1, MAP1A, MAP1LC3A, MAP3K1, MAP4, MAP7, MAP9, MAPK1, MAPK13, MAPK3, MAPK6, MAPKAP1, MAPRE2, MARCHF2, MARCHF3, MARCKS, MARK1, MARK2, MAST2, MAT2B, MB21D2, MBD2, MBNL1, MBOAT1, MCCC2, MCL1, MCM3, MCM5, MCM6, MCM7, MCMBP, MDFI, MDFIC, MDH2, MED13, MED13L, MED21, MEF2A, MEGF11, MEOX2, METRNL, METTL9, MEX3C, MEX3D, MFAP1, MFAP4, MFAP5, MGAT5, MGP, MIA3, MIB1, MICAL1, MIER1, MIER3, MIF, MIS18BP1, MKRN2, MKX, MLANA, MLLT3, MMP1, MMP14, MMP16, MMP2, MMP23B, MNAT1, MNS1, MOCS2, MORC3, MOSPD2, MOXD1, MPDZ, MPZL1, MPZL2, MRAS, MREG, MRGPRF, MRPL11, MRPL14, MRPL17, MRPL24, MRPL58, MRPL9, MRPS23, MRPS24, MSH2, MSL1, MSN, MST1, MSTO1, MSX1, MT-ATP6, MT-CO1, MT-CO2, MT-CO3, MT-CYB, MT-ND1, MT-ND2, MT-ND3, MT-ND4, MT-ND4L, MT-ND5, MT-ND6, MT2A, MT3, MTA3, MTBP, MTCL1, MTMR2, MTREX, MTSS2, MTUS1, MUC15, MXRA5, MXRA8, MYC, MYCBP2, MYEF2, MYH10, MYH9, MYL12A, MYL6B, MYLIP, MYLK, MYNN, MYO10, MYO1B, MYO1D, MYO6, MYSM1, N4BP2, N4BP2L1, NAA38, NAALADL2, NAB1, NAF1, NAGK, NANS, NAPRT, NASP, NAV2, NAV3, NAXE, NBEA, NBEAL1, NBR1, NCAM1, NCAPD2, NCAPG, NCBP3, NCF1, NCKAP1, NCKAP5, NCOA3, NCOR2, NDC80, NDE1, NDEL1, NDFIP1, NDNF, NDRG2, NDRG4, NDST3, NDUFA13, NDUFA8, NDUFAF5, NDUFB2, NDUFB3, NDUFB4, NDUFB5, NDUFB7, NDUFS3, NDUFS6, NECTIN1, NECTIN3, NEDD4L, NEIL3, NEK2, NENF, NES, NET1, NEXN, NFAT5, NFE2L1, NFE2L3, NFIX, NFKBIA, NFYB, NGLY1, NHLRC2, NHS, NIBAN1, NID1, NIFK, NIPBL, NKD1, NKD2, NLN, NMD3, NOTCH2, NOTCH3, NOVA1, NOXA1, NPAT, NPDC1, NPFF, NPNT, NPPB, NPPC, NPTN, NPTX2, NPY1R, NR1D2, NR2F2, NR4A1, NR4A2, NR4A3, NRBP1, NRBP2, NRG2, NRK, NRP1, NRP2, NRXN2, NSD1, NT5DC1, NT5DC2, NT5E, NTN1, NTPCR, NTRK2, NTRK3, NUB1, NUCB1, NUDCD1, NUDT12, NUDT14, NUDT2, NUF2, NUFIP2, NUMB, NUMBL, NUP58, NUP98, NUPR1, NUSAP1, OBI1, OCIAD1, OCIAD2, ODR4, OGA, OGN, OLFML2A, OLFML3, OMD, OPA1, OPHN1, OS9, OSBPL8, OSR2, OSTF1, OSTM1, OTOR, OXR1, OXSR1, PACSIN2, PACSIN3, PAFAH1B1, PAFAH1B3, PAK1, PAK2, PALMD, PAM, PAPLN, PAPOLG, PAPPA2, PAPSS1, PARD3B, PARD6B, PARG, PARK7, PARM1, PARP1, PARP8, PATJ, PAWR, PAXBP1, PBX1, PBXIP1, PCBD1, PCBD2, PCDH18, PCDH7, PCDHGC4, PCF11, PCM1, PCOLCE, PCOLCE2, PCSK1, PCSK1N, PCSK5, PCSK6, PDAP1, PDCD4, PDCD5, PDCL, PDE1C, PDE4B, PDE4D, PDE5A, PDE7B, PDGFA, PDGFRA, PDGFRL, PDIA3, PDIA4, PDIA6, PDK4, PDLIM5, PDS5B, PDZD8, PDZK1IP1, PDZRN3, PEBP4, PENK, PERP, PEX19, PFKP, PGLYRP1, PGM5, PGRMC1, PHF3, PHF6, PHGDH, PHLDB2, PICALM, PID1, PIGK, PIK3C2A, PIK3C2G, PIK3C3, PIK3CA, PIK3CB, PIK3R1, PIM3, PIP4K2C, PITX2, PKDCC, PKM, PKN1, PKN2, PLA2G7, PLA2R1, PLAC9, PLAU, PLAUR, PLBD1, PLCB4, PLCD1, PLCE1, PLCH2, PLEC, PLEKHA7, PLEKHO1, PLIN2, PLK2, PLP1, PLS3, PLTP, PLVAP, PLXDC2, PMEPA1, PMP22, PNN, PNRC1, POFUT2, POGLUT3, POLD2, POLDIP3, POLR2B, POLR3F, POPDC1, POSTN, POU1F1, PPA1, PPA2, PPFIBP2, PPHLN1, PPIB, PPIL4, PPIP5K2, PPL, PPP1CB, PPP1CC, PPP1R12A, PPP1R13B, PPP1R14C, PPP1R1A, PPP2R2A, PPP2R2B, PPP2R3A, PPP4R3A, PPP4R3B, PPP6R3, PRC1, PRCP, PRDM1, PRDM2, PRDX4, PREP, PREX1, PREX2, PRKAR2A, PRKAR2B, PRKCA, PRKCI, PROM2, PROS1, PROSER2, PRP4K, PRPF39, PRPF6, PRR11, PRRC2B, PRRG4, PSEN2, PSMA5, PSMA7, PSMB2, PSMB3, PSMB5, PSMC2, PSMC3, PSMD12, PSMD2, PSMD6, PSMD8, PSME1, PSME2, PSMG1, PSPC1, PSPH, PSRC1, PTBP2, PTCH1, PTGER2, PTGFR, PTH1R, PTHLH, PTOV1, PTPMT1, PTPN11, PTPN13, PTPN14, PTPN3, PTPN4, PTPRD, PTPRE, PTPRG, PTPRZ1, PTTG1IP, PURA, PVRIG, PWWP2A, PXDN, PYCR1, PYGL, QKI, QPCT, QSER1, RAB11FIP1, RAB18, RAB20, RAB21, RAB25, RAB31, RAB5A, RAB6A, RAB8A, RAD21, RAI14, RALA, RALBP1, RALGAPA1, RALGAPA2, RALY, RAMP1, RAMP2, RANBP1, RANBP2, RANBP6, RAP1B, RARG, RARRES2, RASGEF1B, RASGRF1, RASL11A, RASL11B, RASSF7, RASSF8, RASSF9, RB1, RBBP7, RBBP8, RBFOX2, RBM12B, RBM3, RBM4, RBM6, RBMS2, RBP1, RBP2, RBPJ, RC3H2, RCAN2, RDH10, REC8, REEP3, REEP4, REL, RELN, RERE, RESF1, RETREG1, REV3L, RFTN1, RFTN2, RFX4, RFX7, RFXAP, RGMA, RGS1, RGS10, RGS12, RGS16, RGS17, RGS22, RGS4, RHBDD2, RHEB, RHNO1, RHOA, RHOV, RHPN2, RICTOR, RIF1, RIOK3, RIPK2, RIPOR2, RIT1, RLBP1, RLF, RND1, RNF128, RNF13, RNF144A, RNF149, RNF168, RNF180, RNF19A, RNF19B, RNF217, RNF8, RNMT, RNPC3, ROCK1, ROCK2, RORA, RPAP2, RPL10A, RPL11, RPL17-C18orf32, RPL18, RPL22, RPL26, RPL27, RPL28, RPL32, RPL8, RPP38, RPS10, RPS15A, RPS16, RPS18, RPS19, RPS20, RPS27A, RPS3, RPS8, RPSA, RRAGB, RRM2, RRP8, RSF1, RSL24D1, RSPO2, RSPO3, RSRC2, RSRP1, RTN4, RTRAF, RUFY1, RUNX2, RUNX3, RUVBL1, RXRG, RYBP, RYK, S100A10, S100A11, S100A2, S100A4, S100A8, SACK1B, SACK1D, SACK1H, SALL4, SAMM50, SAR1B, SARAF, SAT1, SAT2, SATB1, SBDS, SBNO1, SBSN, SCAF11, SCAMP1, SCAMP5, SCEL, SCG3, SCOC, SCP2, SCPEP1, SCUBE2, SCUBE3, SDC2, SDC4, SDCBP, SDR16C5, SEC61A1, SECISBP2L, SEL1L, SEL1L3, SELENBP1, SEMA3A, SEMA3C, SEMA3D, SEMA3E, SEMA4B, SENP6, SENP7, SEPTIN7, SEPTIN9, SERF2, SERINC1, SERINC2, SERINC5, SERP1, SERPINA1, SERPINA12, SERPINB5, SERPINE1, SERPINE2, SERPINF1, SERPING1, SERPINH1, SERTAD4, SESN1, SESN3, SF1, SF3B1, SFN, SFR1, SFRP1, SFRP2, SGCB, SGCE, SGK1, SGK3, SGMS1, SGO1, SGO2, SGPP2, SH3D19, SH3GL3, SH3GLB1, SHH, SHISA3, SHOC2, SHOX2, SHPRH, SHTN1, SIPA1L1, SIRT1, SIRT7, SIVA1, SKAP2, SKIC3, SLAIN2, SLC16A11, SLC16A2, SLC16A7, SLC22A17, SLC25A13, SLC25A24, SLC25A25, SLC25A27, SLC25A3, SLC25A33, SLC25A5, SLC27A5, SLC2A3, SLC30A1, SLC30A9, SLC35G1, SLC38A1, SLC39A10, SLC39A8, SLC40A1, SLC44A1, SLC6A17, SLC6A6, SLC7A10, SLF2, SLK, SLTM, SMAD2, SMAD7, SMAP1, SMARCA2, SMARCAD1, SMARCC1, SMARCC2, SMC2, SMC4, SMCHD1, SMG1, SMNDC1, SMOC1, SMOC2, SMPD2, SMU1, SNAI1, SNAI2, SNAPC1, SNCA, SNCAIP, SND1, SNRK, SNRNP200, SNRNP40, SNRPB, SNRPD3, SNRPN, SNTB2, SNX1, SNX29, SNX4, SNX9, SOCS2, SOCS3, SORL1, SOS1, SOS2, SOST, SOSTDC1, SOX18, SOX2, SOX4, SOX6, SOX9, SP3, SPAG9, SPARC, SPARCL1, SPATA6, SPC24, SPDL1, SPEF2, SPEN, SPINK5, SPINT1, SPINT2, SPON1, SPON2, SPRED1, SPRYD3, SPTAN1, SPTBN1, SPTY2D1, SRBD1, SREBF2, SREK1IP1, SRFBP1, SRGAP1, SRI, SRPK1, SRPRA, SRRM1, SRRM2, SRSF11, SRSF7, SSRP1, ST14, ST6GALNAC4, STAG1, STAG2, STAM2, STAMBPL1, STARD10, STAT1, STAT3, STAT5B, STAU2, STK17A, STK24, STK26, STK38L, STK39, STON2, STRN, STRN3, STT3B, STX7, STXBP3, STXBP6, SUB1, SUCLG2, SULF2, SULT2B1, SUPT16H, SUPT6H, SUZ12, SWAP70, SYAP1, SYDE2, SYF2, SYNCRIP, SYNE1, SYNE2, TAC1, TAF10, TAFA4, TALDO1, TAMALIN, TANC1, TARDBP, TASOR, TBC1D14, TBCA, TBCB, TBL1XR1, TBX3, TCF12, TCF25, TCF4, TDG, TENM3, TENM4, TERF2, TES, TESC, TET1, TET2, TFAM, TFAP2A, TFAP2B, TFDP2, TFPI2, TFPT, TGFB2, TGFB3, TGFBI, TGFBR1, TGIF1, THAP12, THBS2, THBS4, THEM5, THSD1, TIAL1, TIAM1, TIMP1, TIPARP, TJP1, TLE1, TLE3, TLE4, TLE5, TLK2, TLN1, TLN2, TM4SF1, TM7SF2, TM9SF2, TM9SF3, TMCC3, TMED10, TMEFF1, TMEM114, TMEM132C, TMEM14A, TMEM154, TMEM160, TMEM165, TMEM178A, TMEM238, TMEM35A, TMEM41B, TMEM87A, TMEM87B, TMOD3, TMPO, TMTC3, TMX4, TNC, TNFAIP6, TNFSF4, TNIK, TNKS, TNKS2, TNMD, TNNI1, TNNI3, TNPO1, TNRC6B, TOB1, TOP1, TOP2A, TOP2B, TOPBP1, TOPORS, TOX, TOX3, TOX4, TP53, TP53INP2, TP63, TP73, TPM1, TPM2, TPM3, TPMT, TPR, TPX2, TRAPPC8, TRIB1, TRIB2, TRIM23, TRIM24, TRIM28, TRIM29, TRIM36, TRIP11, TRIP6, TRPC4AP, TRPM7, TRPS1, TSC22D1, TSHZ3, TSLIG3B, TSPAN11, TSPAN15, TSPAN17, TSPAN18, TSPAN3, TSPAN5, TSPAN6, TSPAN7, TSPAN9, TST, TTC21B, TTC3, TTK, TTLL1, TTLL7, TTYH2, TTYH3, TUBA1A, TUBA1B, TUBA4A, TUBB, TUBB2A, TUBB2B, TUBB4B, TUBGCP3, TUSC3, TUT4, TWF1, TXN, TXNIP, TXNL1, U2AF1, UACA, UBASH3B, UBB, UBC, UBE2A, UBE2Q1, UBE2Q2, UBE2S, UBL4A, UBQLN1, UBR1, UBR3, UBR5, UBTF, UBXN2A, UBXN4, UCHL1, UHMK1, UHRF1, UHRF2, UIMC1, UNG, UPF1, UPF2, UQCC2, UQCRQ, USF3, USP14, USP15, USP16, USP24, USP25, USP34, USP46, USP48, USP53, USP6NL, USP9X, UST, UTP11, UTRN, UVRAG, VAPA, VAT1L, VAV3, VCAN, VCL, VDR, VEGFA, VEGFB, VEZF1, VIM, VLDLR, VPS13A, VPS13C, VPS13D, VPS26A, VPS41, VPS50, VPS54, VSIG8, VSNL1, VSTM2L, WAPL, WDR19, WDR33, WDR43, WDR44, WDR45B, WDR48, WDR76, WFDC1, WFDC2, WIF1, WLS, WNT10A, WNT16, WNT5A, WRNIP1, WSB1, WWC2, WWC3, XPO1, XPOT, XRCC4, XRN1, YBX3, YEATS2, YES1, YIF1B, YTHDC1, YWHAG, YWHAH, YWHAZ, YY1, ZBTB1, ZBTB20, ZBTB41, ZBTB44, ZBTB7C, ZC3H7A, ZC3HAV1L, ZCCHC14, ZCCHC7, ZCCHC9, ZFC3H1, ZFHX3, ZFP36L1, ZFYVE16, ZFYVE9, ZIC3, ZKSCAN1, ZMAT2, ZMIZ1, ZMYM1, ZMYM2, ZMYM4, ZMYND11, ZNF106, ZNF148, ZNF207, ZNF277, ZNF292, ZNF326, ZNF34, ZNF385D, ZNF395, ZNF536, ZNF618, ZNF644, ZNF655, ZNF704, ZNF750, ZNF804A, ZNF827, ZRANB1, ZSCAN2
Column: mmc3.xlsx-Sheet1-Table_S3_DC_characteristic_gene_comparison_between_goats_and_mice
Caption: Supplementary Table S3DC characteristic gene comparison between goats and mice

Genes (729): AAMDC, ABCA1, ACAP2, ACIN1, ACSL1, ACTA2, ACTG1, ADAM33, ADAMTS12, ADAMTS15, ADAMTS18, ADAMTS9, ADGRL2, ADK, ADM, AEBP1, AGFG1, AIDA, AIG1, AKAP12, ALCAM, ALX4, ANGPTL1, ANK2, ANKRD40, ANPEP, ANTXR1, ANXA1, ANXA3, ANXA5, AP1AR, APC, API5, APOD, APOE, APP, AQR, ARHGAP29, ARHGAP5, ARHGEF19, ARHGEF25, ARHGEF28, ARID5B, ARPC1B, ASAH1, ASCC3, ASH1L, ASPN, ATAD2B, ATF3, ATOH8, ATOSA, ATP2A2, ATRX, AUH, B4GALT1, BASP1, BAZ1A, BAZ1B, BCL11B, BCL7C, BCLAF1, BEND5, BGN, BHLHE41, BIN1, BMP3, BMP4, BMP7, BMPR1A, BPTF, BTBD7, BTG1, C1QTNF2, CACNA2D1, CAD, CADM3, CALD1, CALML4, CALR, CAND1, CANX, CAPN1, CAPRIN1, CAV1, CCDC80, CCDC88A, CCNG2, CCNL2, CCPG1, CD109, CD2AP, CD44, CD82, CDC42EP3, CDC42EP5, CDK12, CDKN1C, CEBPZ, CELF2, CENPB, CEP290, CEP350, CFD, CGNL1, CHCHD1, CHCHD10, CHD1, CHD3, CHD4, CHD8, CHD9, CHST2, CLDN10, CLDND1, CLEC3B, CLTC, CNFN, CNKSR2, CNKSR3, CNN3, CNRIP1, COCH, COL12A1, COL13A1, COL14A1, COL15A1, COL16A1, COL1A1, COL1A2, COL25A1, COL4A1, COL4A2, COL5A3, COL6A2, COL6A3, COL8A1, COPE, COX5B, COX6B2, CP, CPXM1, CRABP1, CREBRF, CRELD2, CRYAB, CRYBG3, CSNK1G3, CSRP2, CST3, CTDSPL2, CTHRC1, CTNNB1, CTSF, CTSK, CTTNBP2, CUL4B, CUL5, CUX1, CWF19L2, CXCL14, CXCR4, CXXC5, CYB5A, CYFIP1, CYP26B1, DAB1, DAB2, DCN, DCTN2, DDX17, DDX46, DHRS3, DHX15, DHX36, DHX9, DKK1, DKK3, DLK1, DLL1, DMXL1, DNAJC15, DNAJC21, DNAJC3, DNTTIP2, DOCK7, DOCK9, DOK5, DPEP1, DST, DUSP1, DUSP26, DUSP6, DYNC2LI1, E2F2, ECE1, ECM2, EDNRA, EEF1B2, EFNB2, EGFR, EGR1, EIF1AX, EIF3H, EIF3K, EIF4G3, EIF4H, ELOVL6, EMP1, EMP2, EMP3, EPB41, EPHA4, ESF1, ETNK1, EVA1B, EXT1, EYA2, FAM81A, FAR1, FAT1, FAT4, FBLN1, FBN2, FBXO32, FER, FGF7, FGFR1, FGL2, FILIP1, FILIP1L, FKBP11, FKBP3, FN1, FNBP1L, FNDC1, FNDC3B, FNDC5, FOS, FOSB, FRYL, FST, FSTL1, GADD45B, GADD45G, GAL, GALK1, GATM, GCC2, GDF10, GEM, GFRA2, GHR, GJA1, GLG1, GLOD4, GLT8D2, GLTP, GNG11, GNS, GOLGA4, GOLM2, GPBP1, GPC3, GPCPD1, GPM6B, GPX1, GSN, GSPT1, GSR, GTF2I, H1-0, H1-2, HBP1, HDLBP, HECTD1, HELLS, HHIP, HIF1A, HIVEP2, HMGCR, HMGCS1, HNRNPH1, HNRNPR, HS3ST6, HSP90B1, HSPA13, HSPA5, HSPB1, HSPB8, HSPH1, HTRA1, HUWE1, ID1, ID3, IER2, IER3, IGF1, IGF2, IGF2R, IGFBP2, IGFBP3, IGFBP4, IGFBP5, IGFBP6, IGFBP7, IL6ST, INHBA, IPO7, IQGAP1, IRX1, IRX3, ISM1, ITGA8, ITIH5, ITM2B, IVNS1ABP, JAG1, JUN, JUNB, KAT6A, KAT6B, KDM1A, KDM5B, KDM7A, KHDRBS1, KIF2A, KLF13, KLF2, KLF3, KLF4, KLF5, KLF6, KLHDC8A, KMT2C, KRT10, KRT14, KRT15, KRT17, KRT35, KRT4, KRT77, KTN1, LAMA2, LAMA4, LAMB1, LAMB2, LARP4, LEPR, LGALS3, LGR4, LGR5, LHX2, LIX1, LMCD1, LMNA, LMO2, LMO7, LNPEP, LOX, LSM7, LTN1, LUC7L3, LUM, LURAP1L, LYPD1, LYST, MACF1, MACROH2A1, MAGED2, MAGT1, MAN2A1, MAP1LC3A, MAPK1, MAPK3, MAPKAP1, MARCKS, MARK1, MARK2, MBOAT1, MCM3, MCM6, MEOX2, METRNL, MFAP4, MFAP5, MGP, MIA3, MIER1, MIF, MLLT3, MMP16, MMP2, MORC3, MRAS, MRGPRF, MSN, MXRA8, MYH10, MYL12A, MYLK, MYO6, N4BP2, NAA38, NAB1, NAF1, NAGK, NANS, NAV2, NAV3, NCKAP1, NCKAP5, NDRG2, NDRG4, NDUFA13, NDUFB2, NDUFB4, NDUFB7, NDUFS6, NEDD4L, NENF, NFE2L1, NFKBIA, NHS, NIBAN1, NID1, NIFK, NIPBL, NKD1, NMD3, NOTCH2, NPAT, NPDC1, NPPC, NPTX2, NRK, NRP1, NSD1, NT5E, NTPCR, NTRK2, NTRK3, NUCB1, NUDT2, NUFIP2, NUMBL, NUP98, NUPR1, OBI1, OGN, OLFML3, OMD, OPA1, OSBPL8, OSR2, OSTF1, OTOR, OXSR1, PAFAH1B1, PAFAH1B3, PAK1, PAM, PAPPA2, PARG, PARP1, PAXBP1, PBX1, PBXIP1, PCBD1, PCDH18, PCDH7, PCM1, PCOLCE, PCSK5, PCSK6, PDAP1, PDCD5, PDE7B, PDGFRL, PDIA3, PDIA4, PDIA6, PENK, PERP, PHF3, PID1, PIK3R1, PKDCC, PKM, PLA2G7, PLA2R1, PLCD1, PLEC, PLEKHA7, PLTP, PMP22, PNN, PNRC1, POFUT2, POSTN, PPA1, PPIB, PPIP5K2, PPP1R12A, PPP2R2A, PPP2R3A, PRDM1, PRDX4, PRKAR2A, PRP4K, PRRC2B, PSEN2, PSMA5, PSMA7, PSMB2, PSMB3, PSMB5, PSMD2, PSMD6, PSMD8, PSMG1, PTGFR, PTH1R, PTPN13, PTPRD, PTTG1IP, PWWP2A, PYCR1, QPCT, RAI14, RALGAPA1, RAMP1, RAMP2, RARRES2, RASGRF1, RASL11A, RBM3, RBM6, RBMS2, RFTN1, RFTN2, RGS10, RHEB, RIT1, RLF, RNF168, ROCK2, RORA, RPL10A, RPL11, RPL18, RPL22, RPL26, RPL27, RPL28, RPL32, RPL8, RPS10, RPS15A, RPS16, RPS18, RPS19, RPS20, RPS27A, RPS3, RPS8, RSRC2, RSRP1, RUNX2, RUNX3, RUVBL1, S100A10, S100A11, S100A4, SARAF, SAT1, SBNO1, SCAF11, SCG3, SCP2, SCUBE2, SDC2, SDC4, SEL1L, SEMA3A, SEMA3C, SEMA3D, SENP6, SERF2, SERINC1, SERP1, SERPINE1, SERPINE2, SERPINF1, SERPING1, SERPINH1, SF3B1, SFRP1, SFRP2, SH3D19, SHOC2, SHOX2, SIPA1L1, SKIC3, SLC25A5, SLC39A10, SLC7A10, SLK, SLTM, SMAD2, SMARCC1, SMARCC2, SMG1, SMOC2, SNAI2, SNCAIP, SNRNP200, SNRPB, SOCS2, SOCS3, SOST, SOSTDC1, SOX18, SOX4, SP3, SPAG9, SPARC, SPARCL1, SPEN, SPINT2, SPON2, SPRED1, SREBF2, SRRM1, SRRM2, SRSF11, STAT3, STAU2, STK39, STXBP6, SYAP1, SYF2, SYNE1, TAF10, TAMALIN, TARDBP, TBCB, TCF4, TENM3, TES, TET1, TFAM, TFDP2, TFPI2, TGFB2, TGFB3, TGFBI, THBS2, TIPARP, TLE1, TLE5, TLK2, TLN1, TLN2, TM9SF2, TMED10, TMEFF1, TMEM132C, TMEM165, TMOD3, TNC, TNKS, TNKS2, TNMD, TNPO1, TOP2B, TOPORS, TPM1, TPR, TRIB1, TRIM28, TRIP11, TSC22D1, TSPAN11, TSPAN17, TSPAN18, TSPAN3, TSPAN7, TTC3, TUBB2A, TUBB2B, TXNIP, TXNL1, UBASH3B, UBB, UBE2Q2, UBL4A, UBR5, UBTF, UQCC2, USF3, USP15, USP34, USP46, USP48, USP9X, VCAN, VEGFB, VEZF1, VIM, VPS13A, WDR33, WIF1, WLS, WNT16, WNT5A, XRN1, YTHDC1, YWHAZ, YY1, ZBTB20, ZBTB41, ZFHX3, ZFYVE16, ZFYVE9, ZIC3, ZKSCAN1, ZMIZ1, ZMYM4
Column: mmc3.xlsx-Sheet1-Unnamed_2
Caption: Supplementary Table S3DC characteristic gene comparison between goats and mice

Paper: PMC8864196 (part 4 of 4)
